Paper: PMC11680850
Source: Rummagene, which extracts columns of genes from supplementary tables. Genes are given as human symbols even where the study used another organism, and not in the table's order.

Column: 41598_2024_80401_MOESM1_ESM.docx-0-Feature
Genes (20): CORO1C, CRIP1, DNAJC5G, FHIP1B, FMO3, GADD45B, KATNIP, MS4A14, NFKB1, NINJ1, PCSK1, PFKFB3, POGK, RHOQ, RPSA, TPRG1L, UHRF1, VGF, VIPR1, ZNF438

Column: 41598_2024_80401_MOESM1_ESM.docx-1-Name; 41598_2024_80401_MOESM1_ESM.docx-5-Unnamed_0
Genes (10): CCDC184, DAAM2, KCNF1, MYH9, NFKB1, RHOQ, RPSA, SIRT1, SRSF1, ZEB2
